Gene lists read by software from the paper's tables and supplementary files (Rummagene). Names were converted to human gene symbols, whatever the organism studied; row order is not kept.

Genes (18): ANGPTL4, ATP6AP1, ATP6V0D2, ATP6V1C2, AWAT1, B4GALT6, DEGS2, FABP7, GALC, GK, LPL, NEU4, PLIN1, PLPP4, PPARG, SCD, TCIRG1, UGT8
Column: mmc2.xlsx-Sheet1-Unnamed_0

Genes (15): AANAT, ABCG4, ATP6AP1, ATP6V0D2, ATP6V1C2, ENO2, GATM, GNE, GSTO1, HEXA, PGM3, PIK3CB, PRODH, TCIRG1, WNT16
Column: mmc3.xlsx-Sheet1-Unnamed_0

Genes (275): AANAT, ABCG4, ACBD7, ACOD1, ACVR1C, ADAM28, ALDH1L2, AMHR2, AMIGO2, ANAPC15, ANGPTL4, ANO1, APCDD1, AQP1, ARHGAP44, ASAP1, ATP6AP1, ATP6AP2, ATP6V0D2, ATP6V1C2, AWAT1, B4GALT6, BCHE, BCL11A, BHLHA15, BLVRA, BTK, BTLA, C1QL1, CACNG3, CAMP, CBY2, CCDC57, CCL5, CCR10, CD109, CD1C, CD244, CD79B, CD9, CDH2, CDKN2A, CDKN2C, CDR2, CELF3, CELSR1, CFAP74, CHCHD10, CHRDL2, CHRNG, CHST13, CLDN1, CLDN19, CLDN5, CLTRN, COL19A1, COL22A1, COL2A1, COPRS, CPLX1, CPN1, CPN2, CRH, CRYGN, CRYL1, CSGALNACT1, CSTA, CTRB2, CTSB, CTSC, CTSV, CX3CL1, CXCR1, CXCR4, CYB561A3, CYP11A1, DEGS2, DHDH, DIO3, DNAJC6, DPYSL4, DRP2, EFR3B, EMILIN2, EMP1, EMX1, ENO2, EPB41L4A, EPS8L2, F5, FABP7, FAM163B, FAM181B, FBN3, FGF10, FHOD3, FOXD2, FOXL2, FTH1, GABRD, GAL3ST2, GALC, GALNS, GALNT9, GAS2L3, GATM, GCG, GCGR, GCNT1, GJB6, GK, GNE, GOLM1, GPR149, GREM1, GREM2, GRXCR2, GSTO1, H2BC17, HEBP2, HEXA, HMGA2, HPGD, HSPB8, HTR1B, HYDIN, IGLL1, INF2, IRF5, ITGA8, ITGB2, ITGB3, ITGB8, JCHAIN, KCNK17, KCNK2, KCNMB1, KCNT1, KIRREL3, KLHL30, KLHL40, KRT15, KRT7, KRT80, LAMP3, LAT2, LECT2, LGALS3, LGALS8, LIMK1, LMOD2, LMX1A, LPL, MATK, MCOLN2, MEPE, METTL24, MFSD12, MGAT5B, MILR1, MINDY4B, MMP7, MMP9, MPZ, MRNIP, MSLN, MXD3, MYBPC3, MYO1E, MYOZ2, MZB1, NAALAD2, NCALD, NCF1, NCF2, NEU4, NFAM1, NFASC, NOG, NOXO1, NPC2, NPR2, OTULIN, P2RX5, P2RY4, PAX5, PDCD10, PDPN, PGM3, PI4K2A, PIK3AP1, PIK3CB, PLEK, PLIN1, PLPP4, PNOC, PPARG, PPDPF, PPP1R3E, PRLH, PRMT8, PRODH, PRSS57, PRUNE2, PSCA, PTCH2, PTGDR, PTPRO, PTPRZ1, RARRES1, RASAL1, RBP7, RGCC, RGS1, RNF180, S100A9, S100B, SBSPON, SCD, SCIN, SDK1, SERPINB2, SERPINI1, SFN, SGSH, SIGLEC1, SLC16A3, SLC17A5, SLC17A9, SLC1A7, SLC23A1, SLC2A6, SLC30A2, SLC46A3, SLC49A3, SLC4A2, SLC5A7, SMPX, SNCA, SOX10, SPI1, SPIC, SPP1, SPTSSB, SSTR2, STK32A, SYNE2, SYNPR, TBR1, TCF24, TCIRG1, TERT, TGM3, THRSP, TM4SF19, TMEM171, TMEM215, TMEM255A, TMEM35B, TNFAIP6, TNFRSF18, TNFSF15, TNMD, TSPAN2, TSPEAR, TXNRD1, UCHL1, UGT8, UNC13D, WFIKKN2, WNT16, XKRX, ZAR1L, ZNF76, ZP3
Column: mmc5.xlsx-Sheet1-SYMBOL

Genes (6): COL19A1, GATM, LPL, MMP9, PNOC, SLC46A3
Column: mmc7.docx-1-Genes

Paper: PMC11253666
